Source: Rummagene, which extracts columns of genes from supplementary tables. Genes are given as human symbols even where the study used another organism, and not in the table's order.

Genes (419): ABCC3, ABHD4, ACP6, ACSM3, ADCY1, ADIPOQ, AIFM3, AKR1C1, ALG3, AMELX, AMMECR1, ANKFY1, ANKRD17, APOA1, APOC1, ARF3, ARID1A, ARL17B, ARL6, ARR3, ART5, ASB11, ATP13A1, ATP1A4, ATP2B3, ATP6V0E2, AXIN2, BAAT, BAG4, BAIAP2L1, BCAP31, BCDIN3D, BMP7, BOK, BOLA3, C1orf115, C1orf210, C20orf96, CACNB1, CAPN11, CASP2, CASZ1, CCDC125, CCDC66, CCDC71, CCDC87, CCL1, CCNT1, CCR3, CD1A, CD1C, CDC40, CDC50B, CDCA5, CDT1, CIRBP, CKMT2, CLDN1, CLEC5A, CNP, CNTN2, COA1, COCH, COPZ1, COX19, CPS1, CRYAA, CRYBA1, CYP2C8, DAGLA, DBNL, DCBLD1, DCSTAMP, DDX17, DERL1, DHRS9, DLG4, DLST, DMC1, DNAJC5B, DOC2A, DPEP1, DPH6, DPYD, DPYS, DRC11, DSEL, DSN1, DTX3L, EAF1, EBPL, ECHS1, ECT2, EFEMP2, EFHD1, EHHADH, EIF4B, EIF4H, ELP2, ENPP3, EPB41L4B, EPC2, ERAS, ERC2, ERGIC3, ERLIN2, ERP29, ESCO1, ESR1, ESR2, EXOSC5, F7, FAM20B, FARP1, FCRL2, FCRL5, FEN1, FKBP11, FOXD2, FOXH1, FRK, FRMD6, FUOM, GAPDH, GAS2L1, GATB, GCNA, GDI2, GHRL, GINS4, GJB2, GOLIM4, GOLM1, GOSR2, GRTP1, GSC, GTF2E1, GUCD1, H1-5, HAUS3, HEATR5B, HEMK1, HEXA, HFE, HIPK1, HNRNPA1, HORMAD2, HOXB3, HOXC10, HOXC9, HRCT1, HSPA8, HTR1A, IDH2, IFIT1, IFT70A, IGF1, IGF1R, IGF2BP1, IGFBP2, IL11, IMPDH2, INPP5F, ITGA2, ITSN2, JADE2, JPH1, KCNS1, KL, KLHDC8B, KLK13, KMT2E, KMT5A, KMT5B, KRTAP13-1, KTI12, LDHA, LEFTY1, LIMD2, LIN28A, LMAN2, LRRC4, LRRC8B, LRRC8E, LSMEM2, LYPD2, MAGED1, MAMDC2, MAN1A2, MAPK14, MAPRE2, MARCHF8, MARCKSL1, MDM2, MDN1, MED7, MFGE8, MGA, MIF4GD, MMAA, MMRN1, MPHOSPH9, MRPL49, MS4A14, MVD, MYH3, MYL9, MYO1B, MYO1D, NAA11, NAV2, NEDD1, NFIB, NOCT, NOL6, NOLC1, NPW, NRSN2, NRXN2, NSFL1C, NSMF, NTF3, NUBPL, NUDT1, OCRL, OIP5, OR10H4, OSBPL11, OTUB2, P4HB, PAK6, PATJ, PCK2, PDE4D, PDIA3, PGD, PHC3, PHGDH, PITPNM2, PLCL1, PLGLB2, PLXNA4, PPFIA2, PPIB, PPID, PPP1R3F, PRDM5, PRDX2, PRRT2, PSAT1, PSMA7, PSPH, PTCHD1, PTOV1, PTPN4, PTPRD, RAB11FIP4, RAB33B, RAI14, RAPGEF5, RASSF3, RBBP5, RCHY1, RFC3, RHCE, RNASE2, RNF114, RNF145, RNF148, RNFT2, RNPEP, ROPN1L, RPL15, RPL23, SDHA, SEC14L2, SEC62, SECTM1, SEPTIN5, SERPINH1, SFMBT2, SGK1, SHISA5, SINHCAF, SIRPB2, SLC18A1, SLC25A26, SLC25A30, SLC2A4, SLC2A6, SLC31A1, SLC43A2, SLC6A20, SLMAP, SLX1A, SMUG1, SMURF2, SNRK, SNX15, SOCS3, SOWAHC, SPACA5, SPATA25, SPINK6, SPTLC3, STMN3, STOX1, SYNE2, SYNE3, TAGLN3, TBC1D31, TEDC2, TERF2, TFF3, THAP5, THAP9, THRSP, TIGD2, TIGD6, TLL1, TM7SF3, TMC2, TMCC1, TMCO2, TMEFF1, TMEM101, TMEM147, TMEM98, TNFRSF19, TNRC6A, TONSL, TP53RK, TPP1, TPRG1, TREM1, TRERF1, TRIM23, TRIM26, TRIM5, TRIM7, TSC22D4, TSGA10IP, TSPAN33, TWIST1, TXK, U2AF2, UBQLN1, UBTF, UEVLD, USP22, VHLL, VIL1, VPS50, WDR47, WDR64, WDR90, WDTC1, WNT7B, XYLB, YKT6, YWHAE, ZBTB49, ZC3H10, ZDHHC21, ZDHHC24, ZFP3, ZFPL1, ZFX, ZFYVE16, ZIK1, ZNF107, ZNF140, ZNF211, ZNF223, ZNF230, ZNF250, ZNF283, ZNF304, ZNF320, ZNF33B, ZNF354A, ZNF37A, ZNF383, ZNF397, ZNF408, ZNF420, ZNF431, ZNF439, ZNF473, ZNF484, ZNF485, ZNF486, ZNF493, ZNF530, ZNF543, ZNF546, ZNF564, ZNF570, ZNF571, ZNF578, ZNF613, ZNF615, ZNF624, ZNF625, ZNF627, ZNF649, ZNF658, ZNF665, ZNF676, ZNF703, ZNF75A, ZNF773, ZNF780A, ZNF79, ZNF813, ZNF85, ZNF92, ZNRF4, ZSCAN20
Column: pone.0076550.s001.xlsx-Table_S2-Table_S2_Differentially_expressed_genes_in_SP_versus_MP_as_identified_by_microarray_analysis_of_primary_melanomas
Caption: larger series of patient melanoma tumors covering different progression phases (n=38; Table S1 in **File S1**)  Table S1. Clinical information on the 38 melanoma samples analyzed. 1F, female; M, male2. SSMM, superficial spreading malignant melanoma3. NA, not available. Table S2. Differentially expressed genes in SP versus MP as identified by microarray analysis of primary melanomas. 1Genes differentially expressed between SP and MP in 4 primary CMM as analyzed by microarray (≥1.5-fold, p<0.05). Genes differentially expressed in ≥3 of the 4 tumors samples are indicated in bold. 2Fold up- or downregulation in SP versus MP (average of the 4 patient samples, Pts 1-4). Table S3. GSEA of genes upregulated in the SP versus MP of primary melanomas. 1Gene Set Enrichment Analysis (GSEA) of the 142 human ENSEMBL IDs upregulated in the SP versus MP in ≥3 of the 4 microarrayed primary CMM (≥1.5-fold, p<0.05). Table S4. GSEA of genes downregulated in the SP versus MP of primary melanomas. 1Gene Set Enrichment Analysis (GSEA) of the 109 human ENSEMBL IDs downregulated in the SP versus MP in ≥3 of the 4 microarrayed primary CMM (≥1.5-fold, p<0.05). Table S5. Additional information on the genes mentioned in Table 1 . 1References to the literature of the differentially expressed genes selected for Table 1 as related to "stemness"/CSC, therapy resistance, apoptosis, metastasis, and cell adherence, invasion and migration. 2PMID, PubMed Identifier. Table S6. Summary of functionally interesting genes analyzed by RT-qPCR in SP versus MP from primary melanomas and A375. [1]Function of the selected genes as related to ABC transporters (chemoresistance) and "stemness"/CSC. [2]Corresponding references to literature. [3]Sequences of the oligonucleotide primers used for qPCR. [4]Taqman GEX Assays (containing primers and TaqMan probe) used for qPCR. [5]PMID, PubMed Identifier (NA, Not Applicable) Table S7. Microarray expression data of genes found significantly upregulated in the melanoma SP versus MP by RT-qPCR. [1]Fold up- or downregulation in SP versus MP (average of the 4 primary melanoma samples as analyzed by microarray).(XLSX)  Click here for additional data file

Genes (41): ASB11, BAG4, BMP7, BOK, CLDN1, CRYAA, DDX17, ERAS, ERP29, HIPK1, HOXC10, HSPA8, IGF1, IGF1R, IGF2BP1, KMT5A, LRRC4, MAGED1, MAPK14, MAPRE2, MDM2, MFGE8, NAV2, NRSN2, PAK6, PDE4D, PPID, PRDM5, PSMA7, PTPRD, SEC14L2, SGK1, SHISA5, SLC18A1, SOCS3, TP53RK, TRIM23, TWIST1, YWHAE, ZFX, ZNF420
Column: pone.0076550.s001.xlsx-Table_S5-Table_S5_Additional_information_on_the_genes_mentioned_in_Table_1

Genes (27): ABCB1, ABCB5, ABCG2, ACTB, B2M, CD44, CRIPTO, CXCR4, DNMT3B, EPAS1, FOSL2, FOXC1, GAPDH, HPRT1, KDM5B, KLF4, LEF1, MYC, NANOG, NES, NGFR, POU5F1, RPL19, SNAI2, SOX10, SOX2, TERT
Column: pone.0076550.s001.xlsx-Table_S6-Table_S6_Summary_of_functionally_interesting_genes_analyzed_by_RT-qPCR_in_SP_versus_MP_from_primary_melanomas_and_A375

Genes (5): ABCB1, CXCR4, EPAS1, KDM5B, MYC
Column: pone.0076550.s001.xlsx-Table_S7-Table_S7_Microarray_expression_data_of_genes_found_significantly_upregulated_in_the_melanoma_SP_versus_MP_by_RT-qPCR

Paper: PMC3789681
